Source: Rummagene, which extracts columns of genes from supplementary tables. Genes are given as human symbols even where the study used another organism, and not in the table's order.

Genes (61): PCBP1 FUS OAS1 KHDRBS3 SFPQ PTBP1 SRSF10 SYNCRIP NOVA1 FMR1 SSB RBFOX2 IFIH1 NOVA2 RBFOX1 SART3 DAZAP1 QKI PABPC4 RBM4 RALY PPIE HNRNPA1 RBM5 U2AF2 RBM28 PABPC3 SRSF6 RBMX MSI1 ELAVL3 EIF4A3 CPEB4 XPO5 HNRNPK ADAR HNRNPD TIA1 KHDRBS2 RBM14 ELAVL1 IGHMBP2 PCBP2 ELAVL4 NUDT21 AGO2 DHX9 CELF1 RBM24 PABPC1 TIAL1 HNRNPCL1 RNASEL DDX19B HNRNPC KHDRBS1 HNRNPU KHSRP RIGI ELAVL2 CPEB2
Column: 41419_2023_6210_MOESM4_ESM.xlsx-Sheet1-RBP_motif_enrichment_analyses_of_5_and_3_splice_junction_sequences_cassette_exons_vs_backgroup_exons_Related_to_Figure_6
Caption: motif and the enriched HNRNPC-binding motif within the cassette exon junctions (Fig. 6A, Table **S3**)  Table S3

Genes (111): PRPF38A SLU7 IK THRAP3 DHX15 SNRPC CCDC12 NAA38 RBM17 SUGP1 PPIE FAM50A EFTUD2 HNRNPC PPIL4 LSM3 PPIL2 RBM25 SNU13 RBM5 MFAP1 U2AF2 HNRNPA1 CHERP SNIP1 DHX8 DHX16 LSM6 SF1 CWC25 SRRM2 BCAS2 HNRNPAB FRA10AC1 SYF2 SART1 PRPF3 DDX23 DHX35 SNRNP40 SNRNP200 LSM7 LSM4 GPATCH1 LENG1 PRPF19 PPIL1 MAGOH RBM8A TXNL4A BUD13 DDX41 CTNNBL1 STEEP1 CCAR1 WBP4 PPIG PRPF6 RBM22 CWC22 PPIH PRPF40A CWC15 ESS2 PLRG1 CDC5L CWC27 SNRPA EIF4A3 XAB2 PPIL3 SDE2 PRPF8 SAP18 FAM32A SNW1 CD2BP2 PRPF4 CRNKL1 C9orf78 ZMAT2 RBM10 U2SURP LSM2 PUF60 BUD31 RNF113A PQBP1 AQR USP39 SMU1 PRPF31 TFIP11 SMNDC1 WDR83 GPKOW ZNF830 CDK10 PRPF18 LSM5 CDC40 PRCC WBP11 NOSIP PPWD1 HSPA8 CACTIN U2AF1 RBMX2 ISY1 SNRNP70
Column: 41419_2023_6210_MOESM3_ESM.xlsx-Sheet1-Spliceosome_core_proteins_Related_to_Figure_1
Caption: biomarker for prognosis in various cancers, including liver hepatocellular carcinoma (LIHC) (Fig. 1B, Table **S2**)  Table S2

Genes (1265): GDA CFHR3 ALDOB STMN1 MRPL48 TACC1 ANK3 GCDH RMDN2 APH1A RTP3 GPAM BDH2 PLIN2 GZMA MSRA INHBE ERLIN1 FAM3C BANF1 RBKS SLC25A15 THBS1 NXN MBL2 ARFRP1 HNRNPLL GLOD5 MDP1 CAT PRELP IRF2BP1 ABCF2 ARF6 ABCD1 KPNA2 PLOD2 TXN DNAJC2 HMGB3 DMTN HSD17B12 TMEM192 NUDT6 PGM5 LIME1 SMC4 CD82 HSD17B2 ASGR2 PAH LARP1B BAAT TKFC MMACHC HAGH NIT2 TP53I3 PLK1 BPNT2 FCGRT ACYP2 TPD52L1 ALYREF STBD1 RHEB STXBP6 MSH6 ACADSB GDPD1 GLRX ALDH1A1 SHC1 PDLIM5 HSPB6 ROBO1 AKAP12 HSP90AB1 ASGR1 MRTO4 ACAA1 PON3 MAP2 OLFML3 ESF1 CNDP2 CCDC25 ADD2 APRT EPPK1 GNG7 TAT NDUFS4 AKR7A3 ACSM3 RNASE2 RNASE3 ESRP2 TMA7 NDUFB7 S100A10 FGGY EFHD1 MCCC2 PCNA CBR1 SLC39A14 TPSAB1 MMAB LIMS2 COTL1 DCN SCP2 NOSTRIN MTTP DNAJC12 DOLPP1 WDR12 ADH4 MPDZ PFKFB1 OTC PCK2 FMO4 CYB5A GAMT SRP9 CMC1 HNRNPDL KHK SULT2A1 HAO2 NID1 UBAP2L PARP1 DNAI3 POSTN DDX21 SLC16A2 GPHN TUBB8 SLC25A16 CLGN AGMO AKR1B10 PRKG1 EPB42 FCGR2B ABCC9 TNS1 HSD11B1 EPB41L3 ADA2 ALDH1A2 PNMA2 IGFALS GATD3 SEPTIN4 SDHC ABCB11 BCAT1 PRODH2 SORBS2 NASP SLC12A7 DCAF11 PTGR1 FAM151A SMN2 AATF VSIG4 NAPRT SCGN RARRES2 C1RL RNF170 TRIM28 EGFL7 SPATS2 AK4 TBXAS1 MRPL53 CANT1 PCDH1 FCN1 NDRG2 FAH UBA2 ITGB3 ATOX1 S100A8 IKBIP RFC1 RRS1 REXO4 CHD1L SLC22A1 CRTAP NDUFB8 ECHDC3 PCBD1 ANXA9 CLEC4M RILP OAT HSPA1B NAPEPLD CDA CES1 ACO1 PDE2A GRN ALDH4A1 ACOT13 COA7 HSD17B10 RRP9 GMPS NDUFA12 GPT2 NARS1 ACAA2 DDX5 VRK1 HNRNPU FAS ARID3A F2 GRWD1 THEM4 PDE3B GNAO1 TNXB C8orf33 ADHFE1 ACSM2B UGT1A1 FTCD CDH13 TRIM24 NNMT MRPS18A APOE CSNK2B GALM PSPH NDUFB1 CYP2A6 PAPSS2 NOL10 NDUFV2 MMP8 TMEM165 HAT1 JMJD6 SLC25A42 GLOD4 RFC2 SUCLG2 PLIN1 LOC102724594 CRYAB TPM1 PUS1 CYP39A1 ADH5 FBP1 ENG SRD5A1 QPRT DCXR MCAM MAD2L1 MRPL12 RUVBL1 CYP2S1 MTARC2 FMO5 FEN1 RGN PLIN5 IQGAP2 GBE1 HSPH1 AK3 SHMT2 MPO TFRC IRF2BP2 NUCLEOLIN HADHA THAP4 PHKB RBM28 ASPN ARG1 CYGB HBB PAF1 CYP2B6 SLC6A1 ABCA8 HPD MCM6 CYP2C18 ACAT1 RDH16 PRCC RTF2 GSTA1 MYL9 GSTT1 GPD1 SDSL DAO FBLN1 COL6A2 ALDH1B1 ITGA2 GRB14 NDUFAF4 AK2 AKR7A2 NIPSNAP3A HGD DPP4 H6PD PALM2AKAP2 GMPR ECI1 SMC2 ACSS2 CD2BP2 GCKR LMF1 PPL SCRN2 TTC36 PROCR NCBP1 PLEKHA7 ITGA1 TMEM106B RFC3 ETNPPL FECH CFH SIGLEC1 NDUFC2 ASS1 MTHFS MASP2 DDT AADAT FUOM MYO1B ARSD CYP2C9 OLFML1 DMD BCKDK CYP4F12 PRODH SRSF9 NDUFB4 GLDC EPM2A DDC NDUFA6 GSTA2 KIN HMGN5 NQO2 SRD5A2 CYP2E1 CLIC6 G6PC1 CRYZ APOH FCN2 AACS RIOX2 SULT1A1 COL4A1 FERMT2 ANGPTL6 RNMT NAXD RBP1 LDHD NCAPG TST AFMID STARD5 ADSS1 SLC26A1 WDR4 NOS3 IGF2BP2 LIG1 CYB5R2 MPDU1 MRPL24 ETFB PLVAP GNMT MSTO1 GPATCH4 DBT GOLM1 SNCA ENO3 SLC46A3 PPBP GLYAT HOGA1 CAP2 BCO2 NDUFS6 RDH11 VWA1 CTSG DDX39A ALAD ESD CHCHD2 SPON1 H1-5 PRG2 COLEC10 HIBADH CETP TTPA MGST1 HNRNPUL1 GSTM1 RETSAT ACOT12 ASPA PNPO RPS6KA3 AKR1A1 TMEM201 BUD31 GIPC2 GDAP1 PALM DNAJC9 NMRK1 MCM4 GPC3 HLTF ACY3 SLC9B2 AOX1 AASS AGXT CACYBP SUPT16H OXNAD1 S100A12 HK3 SFXN2 TNS2 ASPG PC RCN2 THNSL2 COL14A1 FXN GLYATL1 CAVIN2 JPT1 COQ3 RSL1D1 SULT1B1 CYP3A4 PYCR1 MRPS21 NAT8 TTC39B NUDT1 LIPC OGN HSPA14 HARS2 TM9SF4 PHC2 MCM3 SOD3 MMRN1 NUP153 AKR1C4 SSRP1 DHRS4 ACSL1 GOT2 ECHDC2 IGF2BP1 POLR1E UGT2B4 CAMK2B DDX47 ABLIM3 CRADD STS DPT TARBP1 DHTKD1 ECHDC1 SLC4A4 CKB ATP1B3 PMF1 GNL2 BDH1 BAIAP2L1 MMUT PGPEP1 CRELD2 LRRC1 SORD GSTP1 HSD17B13 TOMM5 ARSL EPX DNPEP SEC14L4 GSTO1 SRP14 CYP2J2 XDH NDUFB3 FCN3 TOMM34 HADH APOD C19orf12 THOC5 ACAD11 ACBD4 GJB1 RPF2 NDUFS5 RETN PNP FAHD2A NAT10 CDHR2 DNAJB9 TXNRD1 BOK FMO3 CPS1 KMO NDUFA7 TLR3 GBP2 PTGR3 MLYCD SLC25A20 RAB17 BRIX1 MYH11 UTP25 UGT2B10 TRMT6 ACSL3 ISYNA1 NGDN TMED1 UGT2A3 PEA15 HSPA4 PYCR2 NPNT MRC1 ABCC4 SAE1 CHI3L1 SPHK2 ABAT NCALD BAG2 ANXA3 PRF1 SLC22A3 CCDC86 RPS4Y1 BROX BZW2 COQ4 ALDH9A1 ENOSF1 CBX8 AMDHD1 SEPTIN1 CRYL1 ANO1 EI24 CYBB MOCOS PLPP3 RFC4 PRC1 COLEC11 PLA2G4A TGFB1I1 ACOX2 REEP6 MCM7 PEX11G HIBCH ACACB GSPT2 TBCD GOLPH3L CPD STEAP3 ENDOD1 ENAH ITGA6 ADK MRPL41 TP53BP2 PTGIS CBX3 MORF4L2 GAS2 HSD17B8 PLCB2 SLC7A2 CYP2D6 HMGN1 ABHD15 L2HGDH MAT1A STIP1 SLC13A5 NDUFA11 DPYD ERGIC1 BASP1 IPO9 TPD52 FN1 MAOA SELENBP1 MYH10 BCKDHB ITGA9 NDUFV1 PRKAR1B ARL2 MCM2 ATP6V1C1 MSH2 FUCA1 MCC CD8A COL15A1 ERICH5 BST1 ENTPD5 CYP1A2 HAO1 NMRAL1 EXOC3L4 PRKAR2B SLC6A12 ANXA2 GBA3 AGXT2 ACSL4 GALNS PRKAA1 VNN1 CYP4V2 LGALS3 PDK4 RSU1 ZNF706 HEPACAM SDHB GSTM2 GSTZ1 ACSM5 BHMT HAL PRDX4 PLIN4 GCSH RRP1 NPM3 BCHE CGNL1 KYAT1 CALML4 MAGED1 XTBD1 SGCD ACSS3 PLAC9 TTC7B HSPA12A EHD1 PSAT1 SAT2 UGT1A3 UBE2Q1 UFSP2 CD46 GLUD1 GCK ALDH7A1 SERPINA11 KBTBD11 ZNRD2 RAD1 EHBP1 ISOC1 LILRB5 GORAB PUF60 AOC3 ADAR PAFAH2 ABCB4 ANGPTL2 EML1 ZNF622 SPTB CFL2 TCOF1 NNT AGPAT2 PODN GYS2 UGT1A4 TREX1 SDS CLIC2 GPM6A PARVA CA14 MZB1 TM9SF2 UPB1 HBA1 TAX1BP1 SLCO2B1 SHPK AKR1C3 VIL1 IL16 MPC1 GYS1 ACOX1 PHYHIPL ALDH6A1 CHKA SDC2 SERPINH1 TMT1B TDO2 TAPT1 P4HA2 PYROXD2 GCHFR MB ACSF3 PCCB PTK2B CYP7B1 CYP8B1 ASPDH APEH PLPBP NDUFV3 HS2ST1 SDF2 PRKAB2 THOC2 RCC2 SLC9A9 LUM FCGR3A PSME3 PES1 GALT PHF6 PLCD1 NOL7 GZMK MARCO TSFM ABHD6 DBI D2HGDH HSD17B6 NHLRC1 ALDH1L1 SPN PNPLA7 AIFM1 CAMP FTH1 COX7A2 UGT1A6 UGP2 MRPL51 NAGS COL6A6 IDNK LIG3 CA3 PCTP MVK SLC10A1 HEBP1 BKGD FABP3 GOLPH3 ATP5MG ESPN BAZ2A AADAC CAB39L LPA GGH ETFRF1 NOP2 IGF2BP3 EHD2 PIPOX NDRG1 GPX2 MTHFD1L CDC73 ACSL5 ANP32E SLC4A1 SOD1 GBA1 CBR4 GCAT PCK1 CLEC4G AKT1 CRYM MGLL MME MANF ACADVL BOLA2 FBL DNAJC25 SYNPO2 GLS2 CKAP4 AKR1D1 RBP5 DYNLL2 SLCO1B3 PLCXD3 U2AF2 SLC27A5 MCM5 GTPBP4 GRHPR HDDC3 CTSF SMARCA1 RRP12 TTC38 ASNS PCCA NIFK QDPR APEX1 CBX4 YWHAQ COX5A PXMP2 ANK1 LACTB CES3 STX11 SEC14L2 GGT1 SLC38A4 ZCCHC3 CYP2C19 FADS2 COL6A3 PUS7 NDUFA9 KYNU CPT2 MKI67 PHKG2 MAGED2 CLYBL CA5A MMAA SUB1 ARHGAP26 FAAH GGACT SSBP1 KYAT3 BPI POLE3 CD4 SLC12A9 TRIM22 SPRYD4 NAP1L1 NEU1 ANXA13 EHD3 ABCG8 VPS35L TMEM70 EPS8L3 CYP4F3 PODXL SFXN5 GGT5 AKAP8L SLC2A2 CHLSN TRMT61A IYD RRM2 PRMT3 LHPP ALPL CDO1 SLC39A5 MT2A NIP7 NEXN RBMX MYO7A PCYOX1 TMT1A EMILIN1 BCKDHA FTSJ3 DDAH1 GNL3 ACADS PPAN AGL SRFBP1 RRP15 NAAA APIP RRM1 APOA5 ACY1 FBXL8 ARVCF CD81 DMGDH ETFDH SARDH ACAT2 PBLD CA2 PHYHD1 UGT2B7 SPTBN2 DES ASL RAB33B GBP7 EBNA1BP2 DAP3 PALM3 RBBP4 MASP1 PM20D2 SEPSECS GSTT2B ACBD3 UAP1 SLC35A2 GNG2 COQ9 DARS2 EHHADH LTF GUCY1A1 RFC5 SAAL1 LAMB1 ILK PTER SULT1E1 C1orf35 PRKAG1 BGN ABHD14B NOP14 HNMT GLYCTK NADK2 SENP8 COMT MRPL40 COBLL1 KIF4A DPYS PTMS RPP40 ART4 PIGR PRDX3 FARP2 KDELR1 HAAO APOL3 GOT1 GNE PTMA STAB2 ADH6 HPGD ATP11C NT5DC2 PHGDH XPO5 AHNAK2 UGT1A9 TFPI TBCE PACSIN3 MCEE SCLY VCAN ERLIN2 CHDH IVD JMJD7 SPP2 SORBS1 FABP5 SDC4 NUDCD1 FCER1G PPIF AHSP THBS2 ALDH5A1 NHERF2 FUS COPZ2 NAT2 ARMCX3 UROC1 ECI2 ABCG5 TOP2A HINT2 NDUFA10 ABCA6 PPIG SLCO1B1 DUT TTPAL PLAAT3 RBM3 PRKDC SLC2A9 C19orf53 CMBL HNRNPA1 NSUN6 RECQL STOM ST3GAL6 ADH1A ATAD2 GPX1 PEBP1 SPARC HACL2 TM7SF3 APCS BHMT2 APBA1 PLSCR4 PGRMC2 CNN1 PRTN3 SCARB2 BBOX1 CAPG AZU1 PRKAG2 HMGCL SLC37A4 EPHX2 THNSL1 ECHS1 PDLIM2 CAVIN3 CES2 BLVRB CYP2C8 C11orf58 ATG9A MGST2 PGRMC1 MAOB SUCLG1 ADH1C SFN TMEM53 CYP4F2 SUOX CACNA2D1 CTH FTL LAP3 SPTA1 OGDHL ALDH8A1 HP ALDH2 SELENOO GIMAP8 HDAC6 GPX4 PHKA2 RIDA DCTPP1 MYO1F NELFE SHMT1 ADH1B SLC35B2 COX7B ERP29 FDXR CYBA GIMAP4 FAM50A OIT3 PGM1 NPC1 ITGA2B REEP5 PHKA1 SUSD2 SDHA MSI1 MCCC1 TMOD1 SLC38A3 ABHD2 CD93 CDNF SCO1 COXFA4 SERF2 PPP1R1A SRPK1 PRKCB ITPRID2 HKDC1 DDX24 GNG12 ANTXR2 MICU2 F10 UGT2B15 FGD4 ACMSD PHYKPL SIPA1 SLC22A7 THOC1 SLC27A2 CIDEB CAD ELANE MMP9 XRCC1 BCAT2 ACSM2A ACADM CNRIP1 GYG2 THY1 ACADL SOAT1 CMSS1 CYP4F11 DHRS1 TIMM50 STK39 NPM1 SULT1A2 PECR AMT GPT PRPH MYLK PTCD1 CYP3A5 ANXA6 SACS PYGL G6PD CA1 NDUFS1 DLGAP4 SLC25A11 STAB1 ENPP1 HYI RDH5 TOP1 AQP9 AGMAT PCMTD1 TIMP3 MPC2 MISP3 HMGCS2 STEAP4 ABCC6 TIMM9 ENDOG SQSTM1 PDIA5 DIO1 OCIAD2 HMOX1 CAPRIN1 RBBP7 PRPF6 DECR1 SLC1A4 SRCIN1 MTHFD1 SLC66A2 PPM1G GUCY1B1 STARD10 SCAMP3 TPMT PKLR GGPS1 CYP4A11 PPP1R12B SLC22A9 LAMA4 PAK1IP1 PON1 NOM1
Column: 41419_2023_6210_MOESM2_ESM.xlsx-Sheet1-Differentially_expressed_proteins_between_tumor_and_non-tumor_from_CPTAC_HCC_dataset_Related_to_Figure_1
Caption: cell renewal pathways, such as cell cycle, DNA replication, and spliceosome (Fig. 1A, Table **S1**)  Table S1

Paper: PMC10567755
